Paper: PMC13731428
Gene lists read by software from the paper's tables and supplementary files (Rummagene). Names were converted to human gene symbols, whatever the organism studied; row order is not kept.

Column: mmc1.docx-0-K_type
Genes (11): KRT10 KRT20 KRT3 KRT1 KRT15 KRT39 KRT16 KRT24 KRT19 KRT31 KRT34

Column: mmc1.docx-1-K_type
Genes (13): KRT17 KRT16 KRT20 KRT24 KRT19 KRT10 KRT1 KRT3 KRT31 KRT15 KRT23 KRT27 KRT39
